Paper: PMC3655836
Gene lists read by software from the paper's tables and supplementary files (Rummagene). Names were converted to human gene symbols, whatever the organism studied; row order is not kept.

Column: 1471-2164-14-310-S3.xlsx-DCSR_v_s_NDCSR-DCSR_TFe_annotation
Caption: then we performed the same framework to obtain significant motifs on NDCSR. Additional file **3**  Additional file 3Top 100 DCSR and NDCSR motifs with TF annotation  Click here for file
Genes (11): ATF2 CREB1 MEF2A MTF1 PPARA RARA SOX9 SPI1 SPIB STAT1 TBXT

Column: 1471-2164-14-310-S3.xlsx-DCSR_v_s_NDCSR-NDCSR_TFe_annotation
Caption: then we performed the same framework to obtain significant motifs on NDCSR. Additional file **3**  Additional file 3Top 100 DCSR and NDCSR motifs with TF annotation  Click here for file
Genes (10): CREB1 FOXO4 HIF1A MEF2A MTF1 SOX9 SP1 SPI1 SRF STAT1

Column: 1471-2164-14-310-S2.xlsx-Genome-wide-TFe_annotation
Caption: that have P values < 0.01 and occurrence rates > 1%. It resulted in **2**  Additional file 2Chromatin motif lists with TF annotations in genome-wide, intergenic and genic regions. We selected motifs from either accessible or inaccessible occurrence rate among DCSRs > 1%  Click here for file
Genes (18): ARID3A ARNT ATF2 CREB1 FOXO4 HIF1A MEF2A MTF1 NEUROD1 PPARA RARA SOX10 SOX9 SPI1 SPIB SRF STAT1 TBXT

Column: 1471-2164-14-310-S2.xlsx-Intergenic-TFe_annotation
Genes (20): ARID3A ARNT ATF2 CREB1 FOXO4 GATA3 HIF1A MEF2A NEUROD1 NR2C2 PPARA RARA RORA SOX10 SOX9 SPI1 SRF STAT1 STAT5A TBXT

Column: 1471-2164-14-310-S2.xlsx-Genic-TFe_annotation
Genes (16): ARNT CREB1 EBF1 FOXO4 HIF1A MEF2A MTF1 NKX2-1 PPARA SOX10 SOX9 SPI1 SRF STAT1 STAT5B TBXT
